Gene lists read by software from the paper's tables and supplementary files (Rummagene). Names were converted to human gene symbols, whatever the organism studied; row order is not kept.

Genes (25): AFF4, ALS2, BRD4, CDC5L, CHD1, FAM117B, FBXL19, KDM2A, MDC1, MED1, MEPCE, METTL3, NELFA, NIPBL, OFD1, PABIR1, PCNP, POLR2A, PPP4R3A, RECQL5, SF3B1, SPEN, SUPT5H, SUPT6H, ZBTB14
Column: EMBR-23-e54520-s004.xlsx-Downregulated_ST-P-T_Gene_names
Caption: cells treated with DMSO or DRB for 30 min (Figs 4A and EV3A; Dataset **EV1**)  Dataset EV1  Click here for additional data file

Genes (51): AKAP13, ARHGEF28, CHD1, CLASP2, CSNK1D, CTDSPL2, EHMT2, EIF4ENIF1, EIF4G1, EMD, ERBIN, FNBP1L, HIP1R, HNRNPA1, HTATSF1, KCTD3, KHDRBS1, KRT18, LARP1, MAP7, MBD3, METTL3, MFF, MN1, MTUS1, NAV2, NCOA5, NCOR1, NIPBL, PCM1, PDE3A, PKP3, PLEKHA1, PPFIA1, PPHLN1, PRKAA2, PUM1, PYGO2, RFX7, SACK1B, SEPTIN10, SETD2, SLTM, SUPT5H, TATDN2, TMPO, TMX1, TRIP10, UBE2O, USP42, VANGL1
Column: EMBR-23-e54520-s004.xlsx-Downregulated_Others-T_Gene_names
Caption: cells treated with DMSO or DRB for 30 min (Figs 4A and EV3A; Dataset **EV1**)  Dataset EV1  Click here for additional data file

Genes (28): ABL1, ACIN1, AEBP2, ARFGAP1, CDC42EP1, CDK12, EML4, GAPVD1, GLI2, MAP3K7, NAV1, PI4KB, PLEKHG3, PPP1R13L, RALGAPA1, RANBP2, RAP1GAP, RBBP6, SEC16A, SECISBP2L, SIK3, SNW1, SON, SRRM2, SRSF10, SYNPO, UBE2J1, ZNF638
Column: EMBR-23-e54520-s004.xlsx-Upregulated-T_Gene_names
Caption: cells treated with DMSO or DRB for 30 min (Figs 4A and EV3A; Dataset **EV1**)  Dataset EV1  Click here for additional data file

Paper: PMC9535751
